Paper: PMC7032526
Source: Rummagene, which extracts columns of genes from supplementary tables. Genes are given as human symbols even where the study used another organism, and not in the table's order.

Column: v1.xml-TABLE_4-Gene
Genes (6): ABO ACKR1 FUT1 KEL SLC14A1 SLC4A1
